Source: Rummagene, which extracts columns of genes from supplementary tables. Genes are given as human symbols even where the study used another organism, and not in the table's order.

Genes (6): CD274, CTLA4, HAVCR2, LAG3, PDCD1, TIGIT
Column: Table4.xlsx-correlation_DELncs_immunetarget-Immune_targets

Paper: PMC12640761
